Source: Rummagene, which extracts columns of genes from supplementary tables. Genes are given as human symbols even where the study used another organism, and not in the table's order.

Genes (30): ADM, ALOX5, ALOXE3, ANKRD37, AOAH, BHLHE40, BMP2, BNIP2, CA9, DDIT4, ELF3, ERRFI1, FABP1, FOS, GDF15, KIT, LRP1, MKNK2, MMP9, NRN1, PCK1, PFKP, PGK1, PLAC8, PLIN2, PLOD2, PPP1R3B, STC1, TXNIP, VEGFA
Column: v1.xml-Table_1-Target_gene

Paper: PMC2871069
